Paper: PMC10134361
Source: Rummagene, which extracts columns of genes from supplementary tables. Genes are given as human symbols even where the study used another organism, and not in the table's order.

Column: CAM4-12-8083-s002.xlsx-Sheet1-Gene
Caption: mutation list of tumor tissue and plasma samples were shown in Table S1 and **S2**  Table S2  Click here for additional data file
Genes (17): APC AR CTNNB1 EGFR EPCAM FANCG IGF1R KDR LRP1B MECOM MET NF1 PDGFRB RAD50 RB1 SDHA TP53

Column: CAM4-12-8083-s004.docx-0-ABCB1
Caption: Table S5  Click here for additional data file
Genes (39): ABCC2 ADGRB3 ADH1B AIP AKT1 AKT2 AKT3 ALDH2 ALK AMER1 APC AR ARAF ARID1A ARID1B ARID2 ARID5B ASCL4 ASXL1 ATF1 ATIC ATM ATR ATRX AURKA AURKB AXIN2 AXL B2M BAD BAK1 BAP1 BARD1 BAX BCL2 BCL2L11 BCR BIRC3 BLM

Column: CAM4-12-8083-s004.docx-0-BMPR1A
Caption: Table S5  Click here for additional data file
Genes (39): BRAF BRCA1 BRCA2 BRD4 BRIP1 BTG2 BTK BUB1B CASP8 CBL CBLB CCND1 CCNE1 CD274 CD74 CDA CDC73 CDH1 CDK10 CDK12 CDK4 CDK6 CDK8 CDKN1A CDKN1B CDKN1C CDKN2A CDKN2B CDKN2C CEBPA CEP57 CHD4 CHD8 CHEK1 CHEK2 CREBBP CRKL CSF1R EMSY

Column: CAM4-12-8083-s004.docx-0-CTCF
Caption: Table S5  Click here for additional data file
Genes (39): CTLA4 CTNNB1 CUL3 CUX1 CXCR4 CYLD CYP19A1 CYP2A13 CYP2A6 CYP2A7 CYP2B6 CYP2C19 CYP2C9 CYP2D6 CYP3A4 CYP3A5 CYSLTR2 DAXX DDR2 DENND1A DHFR DICER1 DLL3 DNMT3A DOT1L DPYD DTL DUSP2 EGFR EIF1AX EP300 EPAS1 EPCAM EPHA2 EPHA3 EPHA5 ERBB2 ERBB3 ERBIN

Column: CAM4-12-8083-s004.docx-0-ERBB4
Caption: Table S5  Click here for additional data file
Genes (39): ERCC1 ERCC2 ERCC3 ERCC4 ERCC5 ESR1 ETV1 ETV4 ETV5 ETV6 EWSR1 EXT1 EXT2 EZH2 EZR FANCA FANCC FANCD2 FANCE FANCF FANCG FANCI FANCL FANCM FAT1 FBXW7 FGF19 FGFR1 FGFR2 FGFR3 FGFR4 FH FLCN FLT1 FLT3 FLT4 FOXA1 FOXL2 FOXP1

Column: CAM4-12-8083-s004.docx-0-FRG1
Caption: Table S5  Click here for additional data file
Genes (39): GATA1 GATA2 GATA3 GATA4 GATA6 GNA11 GNAQ GNAS GRIN2A GRM3 GRM8 GSTM1 GSTM4 GSTP1 GSTT1 HDAC2 HDAC9 HGF HLA-A HNF1A HNF1B HRAS IDH1 IDH2 IFNA6 IFNB1 IFNE IFNG IFNGR1 IFNGR2 IGF1R IGF2 IKBKE IKZF1 IL7R INPP4B IRF2 JAK1 JAK2

Column: CAM4-12-8083-s004.docx-0-JAK3
Caption: Table S5  Click here for additional data file
Genes (39): JARID2 JUN KDM5A KDR KEAP1 KIF1B KIT KITLG KLLN KMT2A KMT2B KMT2C KMT2D KRAS LHCGR LMO1 LRP1B LYN LZTR1 MAP2K1 MAP2K2 MAP2K4 MAP3K1 MAP3K4 MAX MCL1 MDM2 MDM4 MECOM MED12 MEF2B MEN1 MET MGMT MITF MLH1 MLH3 MLLT1 MLLT3

Column: CAM4-12-8083-s004.docx-0-MLLT4
Caption: Table S5  Click here for additional data file
Genes (39): MPL MRE11 MSH2 MSH6 MTHFR MTOR MUTYH MYC MYCL MYCN MYD88 MYH9 NAT1 NBN NCOR1 NF1 NF2 NFE2L2 NFKBIA NKX2-1 NOTCH1 NOTCH2 NOTCH3 NPM1 NQO1 NRAS NRG1 NSD1 NTRK1 NTRK2 NTRK3 NUTM1 PAK3 PALB2 PALLD PARP1 PARP2 PAX5 PRKN

Column: CAM4-12-8083-s004.docx-0-PBRM1
Caption: Table S5  Click here for additional data file
Genes (39): PDCD1 PDCD1LG2 PDE11A PDGFRA PDGFRB PDK1 PGR PHOX2B PIK3C3 PIK3CA PIK3CD PIK3R1 PIK3R2 PKHD1 PLAG1 PLCB4 PLK1 PMS1 PMS2 POLD1 POLD3 POLE POLH POT1 PPARD PPP2R1A PRDM1 PREX2 PRF1 PRKACA PRKAR1A PRKCI PRKDC PRSS1 PRSS3 PTCH1 PTEN PTK2 PTPN11

Column: CAM4-12-8083-s004.docx-0-PTPN13
Caption: Table S5  Click here for additional data file
Genes (39): QKI RAC1 RAC3 RAD50 RAD51 RAD51B RAD51C RAD51D RAD54L RAF1 RARA RARG RASGEF1A RB1 RECQL4 RELN RET RHOA RICTOR RNF43 ROS1 RPTOR RRM1 RUNX1 RUNX1T1 SBDS SDC4 SDHA SDHB SDHC SDHD SEPTIN9 SETBP1 SETD2 SF3B1 SGK1 SKP2 SLC34A2 SLC3A2

Column: CAM4-12-8083-s004.docx-0-SMAD2
Caption: Table S5  Click here for additional data file
Genes (38): SMAD3 SMAD4 SMAD7 SMARCA4 SMARCB1 SMO SOCS1 SOS1 SOX2 SPOP SPRED1 SPRY4 SRC SRSF2 SRY STAG2 STAT3 STK11 STMN1 SUFU TACC3 TAP1 TAP2 TEK TEKT4 TERT TET2 TGFBR2 THADA TMEM127 TMPRSS2 TNFAIP3 TNFRSF11A TNFRSF14 TNFRSF19 TNFSF11 TOP1 TOP2A

Column: CAM4-12-8083-s004.docx-0-TP53
Caption: Table S5  Click here for additional data file
Genes (24): CCN6 TP63 TPMT TSC1 TSC2 TSHR TTF1 TUBB3 TYMS U2AF1 UGT1A1 VAMP2 VEGFA VHL WAS WRN WT1 XPA XPC XRCC1 XRCC2 YAP1 ZNF217 ZNF703

Column: CAM4-12-8083-s004.docx-1-ALK
Caption: Table S5  Click here for additional data file
Genes (7): BCL2 BCR BIRC3 BRAF BRCA1 BRCA2 BRD4

Column: CAM4-12-8083-s004.docx-1-CD74
Caption: Table S5  Click here for additional data file
Genes (7): EGFR ETV1 ETV4 ETV5 ETV6 EWSR1 EZR

Column: CAM4-12-8083-s004.docx-1-FGFR1
Caption: Table S5  Click here for additional data file
Genes (7): FGFR2 FGFR3 FGFR4 KIT KMT2A MET MYC

Column: CAM4-12-8083-s004.docx-1-NOTCH2
Caption: Table S5  Click here for additional data file
Genes (7): NTRK1 NTRK2 NTRK3 NUTM1 PDGFRA RAF1 RARA

Column: CAM4-12-8083-s004.docx-1-RET
Caption: Table S5  Click here for additional data file
Genes (7): ROS1 SDC4 SLC34A2 SLC3A2 TACC3 TMPRSS2 VAMP2

Column: CAM4-12-8083-s003.xlsx-Sheet1-Gene
Caption: reviewed. The mutation list of tumor tissue and plasma samples were shown in Table **S1**  Table S1  Click here for additional data file
Genes (68): ABCB1 ALK APC AR ARID1A ARID1B AURKA BMPR1A BRAF CCND1 CD274 CDK4 CDK6 CDK8 CDKN1B CDKN2A CDKN2B CHD8 CREBBP CSF1R CTNNB1 DPYD EGFR ERBB4 FAT1 FBXW7 FGF19 FLT1 FLT3 GNAS GRIN2A IGF1R IKBKE KDR KIT KMT2B KRAS LHCGR MAP3K1 MDM2 MET MLH1 MYC NF1 PALB2 PDCD1LG2 PDGFRA PGR PHOX2B POLD1 PTEN PTK2 PTPRD RECQL4 RICTOR SF3B1 SMAD4 SMO SPRED1 SRC TERT TOP1 TOP2A TP53 TSC1 WRN ZNF217 ZNF703
